Paper: PMC2646633
Gene lists read by software from the paper's tables and supplementary files (Rummagene). Names were converted to human gene symbols, whatever the organism studied; row order is not kept.

Column: v1.xml-Table_1-Gene
Genes (5): CXCL5, CXCL1, S1PR1, CXCL2, S1PR3
